Paper: PMC1215473
Source: Rummagene, which extracts columns of genes from supplementary tables. Genes are given as human symbols even where the study used another organism, and not in the table's order.

Column: 1471-2105-6-153.nxml--Grammar
Caption: Table **1**  Results of mechanical proof procedure. Number of shift-reduce (SR) and reduce-reduce (RR) conflicts when feeding example grammars G1 to G8 into parser generator MSTA. A 0/0 entry indicates a successful proof of non-ambiguity. Note that for increasing k, the number of conflicts may remain constant or even grow before it goes down to 0/0G1G2G3G4G5G6G7G8
Genes (6): CLIC1, GPANK1, C6orf47, PRB3, BAG6, MSH5
